Paper: PMC12264048
Source: Rummagene, which extracts columns of genes from supplementary tables. Genes are given as human symbols even where the study used another organism, and not in the table's order.

Column: 41408_2025_1309_MOESM8_ESM.xlsx-Sheet1-Unnamed_2
Genes (38): ASXL1, BCOR, BRAF, CBL, CDKN1C, CEBPA, CSF3R, CTCF, CUX1, DNMT3A, ETV6, EZH2, GATA1, GATA2, HOXA9, IKZF1, JAK2, JAK3, KMT2C, KRAS, MYB, NF1, NRAS, PHF6, PTEN, PTPN11, RAD21, RPL10, RUNX1, SAMD9, SETBP1, SMC1A, STAG2, STAT3, TET2, TP53, WAS, WT1
